Gene lists read by software from the paper's tables and supplementary files (Rummagene). Names were converted to human gene symbols, whatever the organism studied; row order is not kept.

Genes (5): ADAM15 ADAM10 ADAM19 MMP7 ADAM17
Column: 41388_2023_2650_MOESM1_ESM.docx-0-Gene
Caption: Powerfect (SL**1**)  Supplementary Information

Genes (18): MMP7 ADAM28 MMP14 ADAM9 ADAM8 MMP3 CDH2 MMP8 ADAM12 ACTB ADAM17 ADAM10 MMP1 MMP2 ADAM19 MAP4K4 ADAM15 MMP9
Column: 41388_2023_2650_MOESM1_ESM.docx-1-Gene
Caption: Powerfect (SL**1**)  Supplementary Information

Paper: PMC10154218
